Paper: PMC8349846
Gene lists read by software from the paper's tables and supplementary files (Rummagene). Names were converted to human gene symbols, whatever the organism studied; row order is not kept.

Column: v1.xml-Table_2-Gene
Genes (23): ANKRD13A, CARNS1, CCSER1, DHRSX, EML4, FUCA2, GOLGA6L22, GOSR2, HRNR, INPP5B, LSM11, MET, MUC1, MUC12, NBPF14, NCOR1, NFIA, NFIX, PCDH9, SIM2, SMARCC1, TIGIT, VCX
